Paper: PMC5519641
Source: Rummagene, which extracts columns of genes from supplementary tables. Genes are given as human symbols even where the study used another organism, and not in the table's order.

Column: 41598_2017_4426_MOESM2_ESM.xls-TableS1-Unnamed_3
Caption: Dataset 1
Genes (8): C9, C7, C3, C6, C4A, C5, C2, C12orf57
